Gene lists read by software from the paper's tables and supplementary files (Rummagene). Names were converted to human gene symbols, whatever the organism studied; row order is not kept.

Genes (22): ALOX5, CCL20, CCL26, CCL3, CCL4, CSF1, CXCL1, CXCL10, CXCL8, IL10, IL12A, IL18, IL1B, IL23A, IL24, IL6, PTGS2, SIGIRR, SPP1, TGFB1, TNF, VEGFA
Column: 13046_2019_Article_1198.nxml--Unnamed_0
Caption: Low Density Array, focusing on genes upregulated in at least one cell model (Table **1**)  Expression levels of genes related to immune-inflammatory pathways in thyroid cellsALOX5CCL20CCL26CCL3CCL4CSF-1CXCL1CXCL10IL10IL12AIL18IL1BIL23AIL24IL6IL8PTGS2SIGIRRSPP1TGFB1TNFVEGFA

Paper: PMC6528237
